Paper: PMC10837899
Gene lists read by software from the paper's tables and supplementary files (Rummagene). Names were converted to human gene symbols, whatever the organism studied; row order is not kept.

Column: 40246_2024_576_MOESM2_ESM.xlsx-Supplementary_data_2-TargetGene
Genes (17): FBXO3 PAMR1 PDHX COMMD9 FJX1 DEGS2 EHF CCDC34 NAT10 IFTAP ABTB2 CAT LDLRAD3 ELF5 CD44 APIP TRIM44
